Paper: PMC9135956
Gene lists read by software from the paper's tables and supplementary files (Rummagene). Names were converted to human gene symbols, whatever the organism studied; row order is not kept.

Column: v1.xml-Table_3-Gene
Genes (5): CDKL5, UBE3A, FOXG1, MECP2, TCF4
